Paper: PMC12307906 (part 2 of 2)
Gene lists read by software from the paper's tables and supplementary files (Rummagene). Names were converted to human gene symbols, whatever the organism studied; row order is not kept.

Column: 41538_2025_530_MOESM9_ESM.xlsx-SigDifferent_JA787-NEvsJA787-E-Gene_name
Genes (638): A4GALT, AAMDC, ABCF2, ACAT1, ACO2, ACP1, ACSL1, ACTA1, ACTC1, ACTN1, ACTN2, ACTR1A, ACTR2, ACY1, ACYP1, ACYP2, ADIPOQ, ADPRH, ADSL, ADSS1, AGL, AHCY, AHNAK2, AHSA1, AHSG, AK1, AK2, AKR1A1, AKR1B1, AKR1E2, AKR7A2, ALDH1L2, ALDH2, ALDH4A1, ALDH6A1, ALDH7A1, ALDH9A1, ALDOA, ALDOC, ALPK3, AMPD1, ANK1, ANK3, ANXA1, ANXA2, ANXA4, ANXA5, ANXA6, APOA1, APOBEC2, APOH, AQP3, ARF4, ARL1, ARL6IP5, ASPH, ATL2, ATP1A2, ATP2A1, ATP2A2, ATP5F1C, ATP5F1D, ATP5IF1, ATP5MF, ATP5MG, ATP5PB, ATP5PD, ATP5PF, ATP5PO, BAG2, BAG3, BBS5, BCAT1, BHMT2, BIN1, BKGD, BLMH, BTF3L4, BZW2, CA2, CAB39, CACNA1S, CACNA2D1, CACNB1, CADPS, CALD1, CALR, CAMK2D, CAMK2G, CAND2, CAP2, CAPN1, CAPN3, CAPRIN1, CAPZA2, CAPZB, CARNS1, CASQ2, CAV1, CAV3, CAVIN1, CAVIN4, CCDC47, CCT2, CCT3, CCT5, CCT7, CCT8, CDC42, CDH13, CFL2, CHCHD3, CHMP4B, CHST6, CISD1, CKB, CKM, CKMT2, CLIC5, CMYA5, COL18A1, COL1A1, COL1A2, COL3A1, COL4A1, COL4A2, COL6A1, COL6A2, COL6A3, COPS3, COPS7A, COQ10A, COQ8A, COQ9, CORO6, COX5A, COX6C, COXFA4, CRAT, CRYAB, CS, CTSD, CUL5, CYB5A, CYB5B, CYCS, DBT, DCN, DCTN2, DCTN3, DDB1, DDX1, DDX17, DDX39B, DECR1, DEPTOR, DES, DHRS7B, DHRS7C, DLAT, DMD, DNAJA2, DNAJB4, DSTN, DUSP3, DYNC1H1, DYNLL2, DYSF, ECI1, EDF1, EEF1A2, EEF1D, EEF2, EEF2K, EIF1, EIF2S1, EIF2S3, EIF3A, EIF3B, EIF3G, EIF3I, EIF3J, EIF4A2, EIF4E, EIF4G1, EIF5, EIF5A, EIF5A2, ELOB, ELOC, ENO1, ENO2, ENO3, ERCC6L2, ERP29, ESD, ETF1, FABP5, FARSA, FARSB, FBN1, FBP2, FDPS, FGA, FGB, FGG, FH, FHL1, FLNA, FN1, FSD2, FUNDC2, GAMT, GANC, GAPDH, GATM, GBE1, GDI1, GLO1, GLOD4, GLRX3, GLUD2, GOT1, GOT2, GPD1, GPD2, GPX4, GRHPR, GSN, GSPT2, GSTM2, GYS2, H1-0, HACD1, HADH, HADHA, HADHB, HAGH, HBS1L, HDGF, HDHD2, HDLBP, HIBADH, HIBCH, HINT1, HMGB1, HNRNPA2B1, HNRNPA3, HNRNPAB, HNRNPDL, HNRNPR, HNRNPU, HOMER3, HOOK3, HP1BP3, HSD17B10, HSDL2, HSP90AA1, HSP90B1, HSPA4, HSPA5, HSPA8, HSPA9, HSPB2, HSPB8, HSPD1, HSPE1, IAH1, IARS1, IDE, IDH1, IGFN1, IGLL1, IMMT, IPO5, JPH1, KGD4, KIF5B, KLHL31, KLHL40, KPNB1, KTN1, LAMA2, LAMA4, LAMB1, LAMC1, LDB3, LDHA, LDHB, LETM1, LMNA, LMNB2, LMOD3, LRPPRC, LRRC20, LUM, LYPLA2, MANF, MAP1LC3A, MAP2K6, MAP4, MAPK3, MAPRE1, MARCKS, MAT2B, MB, MCTS1, MCU, MDH1, MDH2, ME1, MEMO1, METAP2, MIF, MIMS1, MOSPD1, MPI, MPST, MSN, MTPN, MYBPC1, MYBPC2, MYH11, MYH15, MYH9, MYL1, MYL3, MYL6, MYOM1, MYOM2, MYOT, MYOZ1, MYPN, NACA, NANS, NAPA, NAXE, NCLN, NDUFA12, NDUFA13, NDUFA2, NDUFA5, NDUFA6, NDUFA8, NDUFA9, NDUFB1, NDUFB10, NDUFB11, NDUFB4, NDUFB8, NDUFB9, NDUFC2, NDUFS1, NDUFS2, NDUFS3, NDUFS5, NDUFS6, NDUFS7, NDUFS8, NDUFV1, NDUFV2, NEB, NEDD8, NEXN, NID1, NID2, NME2, NNT, NPEPL1, NPEPPS, NPLOC4, NPM1, NSFL1C, NT5C1A, NUCLEOLIN, NUDT16L1, OARD1, OBSCN, OGDH, OGN, OLA1, OXCT1, P4HB, PA2G4, PABPC4, PACSIN3, PBXIP1, PCBP2, PCMT1, PDAP1, PDCD5, PDCD6IP, PDHA2, PDHB, PDIA3, PDIA6, PDLIM3, PEBP1, PFDN5, PFKFB1, PFN2, PGAM1, PGK2, PGM1, PGM2L1, PGP, PHB2, PHKA1, PHKB, PIN1, PIN4, PITPNA, PLIN4, PLPBP, POSTN, PPA1, PPIA, PPID, PPP1CA, PPP1CB, PPP1R3A, PPP1R7, PPP3CA, PRDX1, PRDX3, PRDX4, PRDX6, PRELP, PRKAA2, PRKAR2A, PRKCQ, PRPS1L1, PRR33, PSMA1, PSMA2, PSMA3, PSMA4, PSMA6, PSMA7, PSMB1, PSMB2, PSMB5, PSMC1, PSMC2, PSMC5, PSMD1, PSMD11, PSMD13, PSMD4, PSMD6, PSME1, PSME4, PSPH, PTGES3, PTPDC1, RAB10, RAB1B, RAB2A, RAB5B, RAB7A, RAB8B, RALB, RAN, RASEF, RASSF1, RDH14, RDX, REEP5, RNF123, RNF213, RPL10, RPL10A, RPL12, RPL13, RPL14, RPL15, RPL18A, RPL19, RPL21, RPL22, RPL23, RPL23A, RPL24, RPL27, RPL27A, RPL30, RPL31, RPL32, RPL34, RPL35, RPL35A, RPL36, RPL36A, RPL38, RPL3L, RPL5, RPL6, RPL7, RPL7A, RPL8, RPL9, RPLP0, RPLP1, RPLP2, RPS10, RPS12, RPS13, RPS14, RPS15, RPS15A, RPS16, RPS17, RPS2, RPS20, RPS21, RPS23, RPS24, RPS27L, RPS28, RPS3A, RPS6, RPS7, RPS8, RPSA, RTCB, RTN3, RWDD1, S100A1, S100A11, SAMM50, SBDS, SCRN3, SDHA, SDHB, SDHC, SEC22B, SEC61B, SERPINH1, SFPQ, SGCA, SH3BGR, SKP1, SLC25A12, SLC25A4, SLC37A4, SMC1B, SMTNL2, SMYD1, SNTA1, SNX3, SOD1, SOD2, SPEG, SPTAN1, SPTB, SRL, SRSF1, SRSF3, STBD1, STIP1, STRAP, SUCLA2, SUCLG1, SUOX, SYNM, SYNPO, SYNPO2, SYNPO2L, SYPL2, TAGLN, TAGLN2, TBCA, TCAP, TCP1, TF, TFAM, TGM2, THOP1, THYN1, TIGAR, TIMM8A, TLN1, TLN2, TMEM109, TMEM38A, TNNC1, TNNC2, TNNI2, TNNT3, TOMM34, TOMM70, TPI1, TPM1, TPM3, TPP2, TPT1, TRDN, TRIM54, TST, TTN, TTR, TUBB2B, TUBB4B, TUFM, TWF2, TXLNB, TXN, TXNDC17, TXNL1, UBE2G1, UBE2M, UBE2V2, UFD1, UNC45B, UQCR10, UQCRB, UQCRC1, UQCRC2, UQCRFS1, UQCRHL, UQCRQ, USP14, USP2, USP5, VCL, VDAC1, VDAC2, VDAC3, VIM, WDR1, WDR77, XPNPEP1, YBX1, YBX3, YWHAB, YWHAE, YWHAG, YWHAZ

Column: 41538_2025_530_MOESM9_ESM.xlsx-Non_imputed_S757N-NEvsS757N-E-Gene_name
Genes (627): A4GALT, AAMDC, ABCF2, ACAT1, ACO2, ACP1, ACSL1, ACTA1, ACTN1, ACTN2, ACTR1A, ACTR2, ACY1, ACYP1, ACYP2, ADIPOQ, ADSL, ADSS1, AGL, AHCY, AHNAK2, AHSA1, AIMP1, AK1, AK2, AKR1A1, AKR1B1, AKR1E2, AKR7A2, ALDH1L2, ALDH2, ALDH4A1, ALDH6A1, ALDH7A1, ALDH9A1, ALDOA, ALPK3, AMPD1, ANK1, ANK3, ANXA1, ANXA2, ANXA4, ANXA5, ANXA6, APOA1, APOBEC2, APOH, ARIH1, ARL6IP5, ASPH, ATL2, ATP1A1, ATP1A2, ATP1B4, ATP2A1, ATP2A2, ATP5F1C, ATP5F1D, ATP5IF1, ATP5MF, ATP5MG, ATP5PB, ATP5PD, ATP5PF, ATP5PO, BAG3, BBS5, BCAP29, BCAT1, BHMT2, BKGD, BLMH, BTF3L4, BZW2, CA2, CACNA1S, CACNA2D1, CACNB1, CADPS, CALD1, CALR, CAMK2D, CAMK2G, CAND2, CAP2, CAPN1, CAPN3, CAPRIN1, CAPZA2, CAPZB, CARNS1, CASQ2, CAV1, CAV3, CAVIN1, CAVIN4, CBR3, CCDC47, CCT2, CCT3, CCT5, CCT7, CCT8, CDC42, CDH13, CFD, CFL2, CHCHD3, CHMP4B, CHST6, CISD1, CKB, CKM, CKMT2, CLIC5, CLTCL1, CMYA5, COL18A1, COL1A1, COL1A2, COL28A1, COL3A1, COL4A1, COL4A2, COL6A1, COL6A2, COL6A3, COMTD1, COPS3, COPS7A, COQ10A, COQ8A, COQ9, CORO6, COX5A, COX6C, COXFA4, CRAT, CRNN, CRYAB, CS, CSNK2A1, CSPP1, CTSD, CUL5, CYB5A, CYB5B, CYCS, DBT, DCN, DCPH1, DCTN2, DDB1, DDX1, DDX17, DDX39B, DECR1, DES, DHRS7B, DHRS7C, DLAT, DMD, DNAJA2, DNAJB4, DSTN, DUSP3, DYNC1H1, DYNLL2, DYSF, ECHS1, ECI1, ECPAS, EDF1, EEF1A2, EEF1D, EEF2, EEF2K, EIF1, EIF2S1, EIF2S3, EIF3A, EIF3B, EIF3G, EIF3I, EIF3J, EIF4A2, EIF4E, EIF4G1, EIF5, EIF5A, EIF5A2, ELOB, ELOC, ENO1, ENO3, EPM2A, ERP29, ESD, ETF1, FABP5, FARSA, FARSB, FBN1, FBP2, FDPS, FGA, FGB, FH, FHL1, FSD2, FUNDC2, GAMT, GANC, GAPDH, GBE1, GDI1, GLO1, GLOD4, GLRX3, GLUD2, GOT1, GOT2, GPD1, GPD2, GPX3, GPX4, GRHPR, GSN, GSPT2, GSTM2, GYS2, H1-0, HACD1, HADH, HADHA, HADHB, HAGH, HBS1L, HDGF, HDHD2, HIBADH, HIBCH, HINT1, HMGB1, HNRNPA2B1, HNRNPA3, HNRNPAB, HNRNPR, HOMER3, HOOK3, HP1BP3, HSD17B10, HSDL2, HSP90AA1, HSP90B1, HSPA4, HSPA5, HSPA8, HSPA9, HSPB2, HSPB8, HSPD1, HSPE1, IAH1, IARS1, IDH1, IGFN1, IGLL1, IMMT, IPO5, ISOC1, JPH1, KGD4, KLHL31, KLHL40, KPNB1, KTN1, LAMA2, LAMA4, LAMB1, LAMC1, LDB3, LDHA, LDHB, LETM1, LMNA, LMNB2, LMOD3, LRPPRC, LRRC20, LUM, LYPLA1, LYPLA2, LZIC, MANF, MAP1LC3A, MAP2K6, MAP4, MAPK3, MAPRE1, MARCKS, MB, MCTS1, MCU, MDH1, MDH2, ME1, MEMO1, MIF, MIMS1, MOSPD1, MPI, MPST, MRI1, MSN, MTARC1, MYBPC1, MYBPC2, MYH11, MYH15, MYH9, MYL1, MYL3, MYL6, MYL9, MYLK2, MYOM1, MYOM2, MYOT, MYOZ1, MYOZ2, MYPN, NACA, NANS, NAPA, NAXE, NCLN, NDUFA12, NDUFA13, NDUFA2, NDUFA5, NDUFA6, NDUFA8, NDUFA9, NDUFB10, NDUFB11, NDUFB4, NDUFB6, NDUFB9, NDUFC2, NDUFS1, NDUFS2, NDUFS3, NDUFS5, NDUFS6, NDUFS7, NDUFS8, NDUFV1, NDUFV2, NEB, NEDD8, NEXN, NID1, NID2, NME2, NNT, NPEPL1, NPEPPS, NPLOC4, NPM1, NSFL1C, NT5C1A, NUCLEOLIN, NUDT16L1, OARD1, OBSCN, OGDH, OGN, OLA1, OXCT1, P4HB, PA2G4, PABPC4, PACSIN3, PBXIP1, PCBP2, PCMT1, PDCD5, PDCD6, PDCD6IP, PDHA2, PDHB, PDIA3, PDIA6, PDLIM3, PEBP1, PFDN1, PFDN5, PFKFB1, PFN2, PGAM1, PGK2, PGM1, PGM2L1, PGP, PHB2, PHKA1, PHKB, PIN1, PIN4, PITPNA, PLPBP, POSTN, PPA1, PPIA, PPID, PPP1CA, PPP1CB, PPP1R3A, PPP1R7, PPP3CA, PRDX1, PRDX3, PRDX4, PRDX6, PRELP, PRKAA2, PRKAR2A, PRKCQ, PRPS1L1, PRR33, PSMA1, PSMA2, PSMA3, PSMA6, PSMA7, PSMB1, PSMB2, PSMB5, PSMC1, PSMC2, PSMC5, PSMD1, PSMD11, PSMD13, PSMD6, PSME1, PSME4, PSPH, PTGES2, PTGES3, PTPDC1, RAB10, RAB1B, RAB2A, RAB7A, RAB8B, RALB, RAN, RASEF, RASSF1, RDH14, RDX, REEP5, RNF123, RPL10, RPL10A, RPL12, RPL13, RPL14, RPL15, RPL18A, RPL19, RPL21, RPL22, RPL23, RPL23A, RPL24, RPL27, RPL27A, RPL31, RPL32, RPL34, RPL35, RPL35A, RPL36, RPL38, RPL3L, RPL5, RPL6, RPL7, RPL7A, RPL8, RPL9, RPLP0, RPLP1, RPLP2, RPS10, RPS12, RPS13, RPS14, RPS15, RPS15A, RPS16, RPS17, RPS2, RPS20, RPS21, RPS23, RPS24, RPS27L, RPS28, RPS3A, RPS6, RPS7, RPS8, RPSA, RTCA, RTCB, RTN3, S100A1, S100A11, SAMM50, SBDS, SCRN3, SDHA, SDHB, SDHC, SEC22B, SERPINH1, SGCA, SGCD, SH3BGR, SH3BGRL3, SKP1, SLC25A12, SLC25A4, SLC37A4, SMTNL2, SMYD1, SNTA1, SNX3, SOD1, SOD2, SPEG, SPINK5, SPTAN1, SPTB, SRL, SRSF1, SRSF3, STBD1, STIP1, STRAP, SUCLA2, SUCLG1, SUOX, SYNM, SYNPO, SYNPO2, SYNPO2L, SYPL2, TAGLN, TAGLN2, TBCA, TCAP, TCP1, TGM2, THOP1, THYN1, TIGAR, TLN1, TLN2, TMEM109, TMEM38A, TNNC1, TNNC2, TNNI1, TNNI2, TNNT3, TOMM34, TOMM70, TPI1, TPM1, TPM3, TPP2, TPT1, TRDN, TRIM54, TST, TTN, TTR, TUBB2B, TUBB3, TUBB4B, TUFM, TWF2, TXLNB, TXN, TXNDC17, TXNL1, UBE2G1, UBE2M, UBE2V2, UNC45B, UQCR10, UQCRB, UQCRC1, UQCRC2, UQCRFS1, UQCRHL, UQCRQ, USP14, USP5, VCL, VDAC1, VDAC2, VDAC3, VIM, WDR1, XPNPEP1, YBX3, YWHAB, YWHAE, YWHAG, YWHAZ

Column: 41538_2025_530_MOESM9_ESM.xlsx-Non_imputed_JA787-NEvsJA787-E-Gene_name
Genes (630): A4GALT, AAMDC, ABCF2, ACAT1, ACO2, ACP1, ACSL1, ACTA1, ACTN1, ACTN2, ACTR1A, ACTR2, ACY1, ACYP1, ACYP2, ADIPOQ, ADSL, ADSS1, AGL, AHCY, AHNAK2, AHSA1, AHSG, AK1, AK2, AKR1A1, AKR1B1, AKR1E2, AKR7A2, ALDH1L2, ALDH2, ALDH4A1, ALDH6A1, ALDH7A1, ALDH9A1, ALDOA, ALDOC, ALPK3, AMPD1, ANK1, ANK3, ANXA1, ANXA2, ANXA4, ANXA5, ANXA6, APOA1, APOBEC2, APOH, AQP3, ARF4, ARL1, ARL6IP5, ASPH, ATL2, ATP1A2, ATP2A1, ATP2A2, ATP5F1C, ATP5F1D, ATP5IF1, ATP5MF, ATP5MG, ATP5PB, ATP5PD, ATP5PF, ATP5PO, BAG2, BAG3, BBS5, BCAT1, BHMT2, BIN1, BKGD, BLMH, BTF3L4, BZW2, CA2, CAB39, CACNA1S, CACNA2D1, CACNB1, CADPS, CALD1, CALR, CAMK2D, CAMK2G, CAND2, CAP2, CAPN1, CAPN3, CAPRIN1, CAPZA2, CAPZB, CARNS1, CASQ2, CAV1, CAV3, CAVIN1, CAVIN4, CCDC47, CCT2, CCT3, CCT5, CCT7, CCT8, CDC42, CDH13, CFL2, CHCHD3, CHMP4B, CHST6, CISD1, CKB, CKM, CKMT2, CLIC5, CMYA5, COL18A1, COL1A1, COL1A2, COL3A1, COL4A1, COL4A2, COL6A1, COL6A2, COL6A3, COPS3, COPS7A, COQ10A, COQ8A, COQ9, CORO6, COX5A, COX6C, COXFA4, CRAT, CRYAB, CS, CTSD, CUL5, CYB5A, CYB5B, CYCS, DBT, DCN, DCTN2, DDB1, DDX1, DDX17, DDX39B, DECR1, DEPTOR, DES, DHRS7B, DHRS7C, DLAT, DMD, DNAJA2, DNAJB4, DSTN, DUSP3, DYNC1H1, DYNLL2, DYSF, ECI1, EDF1, EEF1A2, EEF1D, EEF2, EEF2K, EIF1, EIF2S1, EIF2S3, EIF3A, EIF3B, EIF3G, EIF3I, EIF3J, EIF4A2, EIF4E, EIF4G1, EIF5, EIF5A, EIF5A2, ELOB, ELOC, ENO1, ENO2, ENO3, ERCC6L2, ERP29, ESD, ETF1, FABP5, FARSA, FARSB, FBN1, FBP2, FDPS, FGA, FGB, FGG, FH, FHL1, FN1, FSD2, FUNDC2, GAMT, GANC, GAPDH, GATM, GBE1, GDI1, GLO1, GLOD4, GLRX3, GLUD2, GOT1, GOT2, GPD1, GPD2, GPX4, GRHPR, GSN, GSPT2, GSTM2, GYS2, H1-0, HACD1, HADH, HADHA, HADHB, HAGH, HBS1L, HDGF, HDHD2, HDLBP, HIBADH, HIBCH, HINT1, HMGB1, HNRNPA2B1, HNRNPA3, HNRNPAB, HNRNPDL, HNRNPR, HNRNPU, HOMER3, HOOK3, HP1BP3, HSD17B10, HSDL2, HSP90AA1, HSP90B1, HSPA4, HSPA5, HSPA8, HSPA9, HSPB2, HSPB8, HSPD1, HSPE1, IAH1, IARS1, IDE, IDH1, IGFN1, IGLL1, IMMT, IPO5, JPH1, KGD4, KIF5B, KLHL31, KLHL40, KPNB1, KTN1, LAMA2, LAMA4, LAMB1, LAMC1, LDB3, LDHA, LDHB, LETM1, LMNA, LMNB2, LMOD3, LRPPRC, LRRC20, LUM, LYPLA2, MANF, MAP1LC3A, MAP2K6, MAP4, MAPK3, MAPRE1, MARCKS, MAT2B, MB, MCTS1, MCU, MDH1, MDH2, ME1, MEMO1, METAP2, MIF, MIMS1, MOSPD1, MPI, MPST, MSN, MTARC1, MTPN, MYBPC1, MYBPC2, MYH11, MYH15, MYH9, MYL1, MYL3, MYL6, MYOM1, MYOM2, MYOT, MYOZ1, MYPN, NACA, NANS, NAPA, NAXE, NCLN, NDUFA12, NDUFA13, NDUFA2, NDUFA5, NDUFA6, NDUFA8, NDUFA9, NDUFB1, NDUFB10, NDUFB11, NDUFB4, NDUFB8, NDUFB9, NDUFC2, NDUFS1, NDUFS2, NDUFS3, NDUFS5, NDUFS6, NDUFS7, NDUFS8, NDUFV1, NDUFV2, NEB, NEDD8, NEXN, NID1, NID2, NME2, NNT, NPEPL1, NPEPPS, NPLOC4, NPM1, NSFL1C, NT5C1A, NUCLEOLIN, NUDT16L1, OARD1, OBSCN, OGDH, OGN, OLA1, OXCT1, P4HB, PA2G4, PABPC4, PACSIN3, PBXIP1, PCBP2, PCMT1, PDAP1, PDCD5, PDCD6IP, PDHA2, PDHB, PDIA3, PDIA6, PDLIM3, PEBP1, PFDN5, PFKFB1, PFN2, PGAM1, PGK2, PGM1, PGM2L1, PGP, PHB2, PHKA1, PHKB, PIN1, PIN4, PITPNA, PLIN4, PLPBP, POSTN, PPA1, PPIA, PPID, PPP1CA, PPP1CB, PPP1R3A, PPP1R7, PPP3CA, PRDX1, PRDX3, PRDX4, PRDX6, PRELP, PRKAA2, PRKAR2A, PRKCQ, PRPS1L1, PRR33, PSMA1, PSMA2, PSMA3, PSMA4, PSMA6, PSMA7, PSMB1, PSMB2, PSMB5, PSMC1, PSMC2, PSMC5, PSMD1, PSMD11, PSMD13, PSMD6, PSME1, PSME4, PSPH, PTGES3, PTPDC1, RAB10, RAB1B, RAB2A, RAB5B, RAB7A, RAB8B, RALB, RAN, RASEF, RASSF1, RDH14, RDX, REEP5, RNF123, RNF213, RPL10, RPL10A, RPL12, RPL13, RPL14, RPL15, RPL18A, RPL19, RPL21, RPL22, RPL23, RPL23A, RPL24, RPL27, RPL27A, RPL30, RPL31, RPL32, RPL34, RPL35, RPL35A, RPL36, RPL36A, RPL38, RPL3L, RPL5, RPL6, RPL7, RPL7A, RPL8, RPL9, RPLP0, RPLP1, RPLP2, RPS10, RPS12, RPS13, RPS14, RPS15, RPS15A, RPS16, RPS17, RPS2, RPS20, RPS21, RPS23, RPS24, RPS27L, RPS28, RPS3A, RPS6, RPS7, RPS8, RPSA, RTCB, RTN3, RWDD1, S100A1, S100A11, SAMM50, SBDS, SCRN3, SDHA, SDHB, SDHC, SEC22B, SEC61B, SERPINH1, SFPQ, SGCA, SH3BGR, SKP1, SLC25A12, SLC25A4, SLC37A4, SMC1B, SMTNL2, SMYD1, SNTA1, SNX3, SOD1, SOD2, SPEG, SPTAN1, SPTB, SRL, SRSF1, SRSF3, STBD1, STIP1, STRAP, SUCLA2, SUCLG1, SUOX, SYNM, SYNPO, SYNPO2, SYNPO2L, SYPL2, TAGLN, TAGLN2, TBCA, TCAP, TCP1, TF, TGM2, THOP1, THYN1, TIGAR, TIMM8A, TLN1, TLN2, TMEM109, TMEM38A, TNNC1, TNNC2, TNNI2, TNNT3, TOMM34, TOMM70, TPI1, TPM1, TPM3, TPP2, TPT1, TRDN, TRIM54, TST, TTN, TTR, TUBB2B, TUBB4B, TUFM, TWF2, TXLNB, TXN, TXNDC17, TXNL1, UBE2G1, UBE2M, UBE2V2, UNC45B, UQCR10, UQCRB, UQCRC1, UQCRC2, UQCRFS1, UQCRHL, UQCRQ, USP14, USP5, VCL, VDAC1, VDAC2, VDAC3, VIM, WDR1, XPNPEP1, YBX1, YBX3, YWHAB, YWHAE, YWHAG, YWHAZ

Column: 41538_2025_530_MOESM11_ESM.xlsx-interaction_significant-Gene_name
Genes (673): A4GALT, AAMDC, ABCF2, ACAT1, ACO2, ACP1, ACSL1, ACTN1, ACTR1A, ACTR2, ACY1, ACYP1, ACYP2, ADIPOQ, ADPRH, ADSL, ADSS1, AGL, AHCY, AHNAK2, AHSA1, AHSG, AIMP1, AK1, AK2, AKR1A1, AKR1B1, AKR1E2, AKR7A2, ALDH1L2, ALDH2, ALDH4A1, ALDH6A1, ALDH7A1, ALDH9A1, ALDOC, ALPK3, AMPD1, ANK1, ANK3, ANXA1, ANXA2, ANXA4, ANXA5, ANXA6, APOA1, APOBEC2, APOH, AQP3, ARF4, ARIH1, ARL1, ARL6IP5, ASPH, ATL2, ATP1A1, ATP1A2, ATP1B4, ATP2A1, ATP2A2, ATP5F1C, ATP5F1D, ATP5IF1, ATP5MF, ATP5MG, ATP5PB, ATP5PD, ATP5PF, ATP5PO, BAG2, BAG3, BBS5, BCAP29, BCAT1, BHMT2, BIN1, BKGD, BLMH, BTF3L4, BZW2, CA2, CAB39, CACNA1S, CACNA2D1, CACNB1, CADPS, CALD1, CALR, CAMK2D, CAMK2G, CAND2, CAP2, CAPN1, CAPN3, CAPRIN1, CAPZA2, CAPZB, CARNS1, CASQ2, CAV1, CAV3, CAVIN1, CAVIN4, CBR3, CCDC47, CCT2, CCT3, CCT5, CCT7, CCT8, CDC42, CDH13, CFD, CFL2, CHCHD3, CHMP4B, CHST6, CISD1, CKB, CKMT2, CLIC5, CLTCL1, CMYA5, COL18A1, COL1A1, COL1A2, COL28A1, COL3A1, COL4A1, COL4A2, COL6A1, COL6A2, COL6A3, COMTD1, COPS3, COPS7A, COQ10A, COQ8A, COQ9, CORO6, COX5A, COX6C, COXFA4, CRAT, CRNN, CRYAB, CS, CSNK2A1, CSPP1, CTSD, CUL5, CYB5A, CYB5B, CYCS, DBT, DCN, DCPH1, DCTN2, DCTN3, DDB1, DDX1, DDX17, DDX39B, DECR1, DEPTOR, DES, DHRS7B, DHRS7C, DLAT, DMD, DNAJA2, DNAJB4, DNAJC7, DSTN, DUSP3, DYNC1H1, DYNLL2, DYSF, ECHS1, ECI1, ECPAS, EDF1, EEF1A2, EEF1D, EEF2, EEF2K, EIF1, EIF2S1, EIF2S3, EIF3A, EIF3B, EIF3G, EIF3I, EIF3J, EIF4A2, EIF4E, EIF4G1, EIF5, EIF5A, EIF5A2, ELOB, ELOC, ENO1, ENO2, EPM2A, ERCC6L2, ERP29, ESD, ETF1, FABP3, FABP5, FARSA, FARSB, FBN1, FBP2, FDPS, FGA, FGB, FGG, FH, FHL1, FN1, FSD2, FUNDC2, GAMT, GANC, GATM, GBE1, GDI1, GLO1, GLOD4, GLRX3, GLUD2, GOT1, GOT2, GPD1, GPD2, GPS1, GPX3, GPX4, GRHPR, GSN, GSPT2, GSTM2, GYS2, H1-0, HACD1, HADH, HADHA, HADHB, HAGH, HBS1L, HDGF, HDHD2, HDLBP, HIBADH, HIBCH, HINT1, HMGB1, HNRNPA2B1, HNRNPA3, HNRNPAB, HNRNPDL, HNRNPR, HNRNPU, HOMER3, HOOK3, HP1BP3, HSD17B10, HSDL2, HSP90AA1, HSP90B1, HSPA4, HSPA5, HSPA8, HSPA9, HSPB2, HSPB8, HSPD1, HSPE1, IAH1, IARS1, IDE, IDH1, IGFN1, IGLL1, IMMT, IPO5, ISOC1, JPH1, KGD4, KIF5B, KLHL31, KLHL40, KPNB1, KTN1, LAMA2, LAMA4, LAMB1, LAMC1, LDB3, LDHA, LDHB, LETM1, LMNA, LMNB2, LMOD3, LRPPRC, LRRC20, LUM, LYPLA1, LYPLA2, LZIC, MANF, MAP1LC3A, MAP2K6, MAP4, MAPK3, MAPRE1, MAPRE2, MARCKS, MAT2B, MB, MCTS1, MCU, MDH1, MDH2, ME1, MEMO1, METAP2, MIF, MIMS1, MOSPD1, MPI, MPST, MRI1, MSN, MTPN, MYBPC1, MYBPC2, MYH11, MYH15, MYH9, MYL1, MYL3, MYL6, MYL9, MYLK2, MYOM1, MYOM2, MYOT, MYOZ1, MYOZ2, MYPN, NAA50, NACA, NANS, NAPA, NAXE, NCLN, NDUFA12, NDUFA13, NDUFA2, NDUFA5, NDUFA6, NDUFA8, NDUFA9, NDUFB1, NDUFB10, NDUFB11, NDUFB4, NDUFB5, NDUFB6, NDUFB8, NDUFB9, NDUFC2, NDUFS1, NDUFS2, NDUFS3, NDUFS5, NDUFS6, NDUFS7, NDUFS8, NDUFV1, NDUFV2, NEDD8, NEXN, NID1, NID2, NME2, NNT, NPEPL1, NPEPPS, NPLOC4, NPM1, NSFL1C, NT5C1A, NUCLEOLIN, NUDT16L1, OARD1, OBSCN, OGDH, OGN, OLA1, ORM1, OXCT1, P4HB, PA2G4, PABPC4, PACSIN3, PBXIP1, PCBP2, PCMT1, PDAP1, PDCD5, PDCD6, PDCD6IP, PDHA2, PDHB, PDIA3, PDIA6, PDLIM3, PEBP1, PFDN1, PFDN5, PFKFB1, PFN2, PGAM1, PGK2, PGM1, PGM2L1, PGP, PHB1, PHB2, PHKA1, PHKB, PIN1, PIN4, PITPNA, PLIN4, PLPBP, POSTN, PPA1, PPIA, PPID, PPP1CA, PPP1CB, PPP1R3A, PPP1R7, PPP3CA, PRDX1, PRDX3, PRDX4, PRDX6, PRELP, PRKAA2, PRKAR2A, PRKCQ, PRPS1L1, PRR33, PSMA1, PSMA2, PSMA3, PSMA4, PSMA6, PSMA7, PSMB1, PSMB2, PSMB5, PSMC1, PSMC2, PSMC5, PSMD1, PSMD11, PSMD13, PSMD4, PSMD6, PSME1, PSME4, PSPH, PTGES2, PTGES3, PTPDC1, RAB10, RAB1B, RAB2A, RAB5B, RAB7A, RAB8B, RALB, RAN, RASEF, RASSF1, RDH14, RDX, REEP5, RNF123, RNF213, RPL10, RPL10A, RPL12, RPL13, RPL14, RPL15, RPL18A, RPL19, RPL21, RPL22, RPL23, RPL23A, RPL24, RPL27, RPL27A, RPL3, RPL30, RPL31, RPL32, RPL34, RPL35, RPL35A, RPL36, RPL36A, RPL38, RPL3L, RPL5, RPL6, RPL7, RPL7A, RPL8, RPL9, RPLP0, RPLP1, RPLP2, RPS10, RPS12, RPS13, RPS14, RPS15, RPS15A, RPS16, RPS17, RPS2, RPS20, RPS21, RPS23, RPS24, RPS27L, RPS28, RPS3A, RPS6, RPS7, RPS8, RPSA, RTCA, RTCB, RTN3, RWDD1, S100A1, S100A11, SAMM50, SBDS, SCRN3, SDHA, SDHB, SDHC, SEC22B, SEC61B, SERPINH1, SFPQ, SGCA, SGCD, SH3BGR, SH3BGRL3, SKP1, SLC25A12, SLC25A4, SLC37A4, SMC1B, SMTNL2, SMYD1, SNTA1, SNX3, SOD1, SOD2, SPEG, SPINK5, SPTAN1, SPTB, SRL, SRSF1, SRSF3, STBD1, STIP1, STRAP, SUCLA2, SUCLG1, SUOX, SYNM, SYNPO, SYNPO2, SYNPO2L, SYPL2, TAGLN, TAGLN2, TBCA, TCAP, TCP1, TF, TFAM, TGM2, THOP1, THYN1, TIGAR, TIMM8A, TLN1, TLN2, TMED10, TMEM109, TMEM38A, TNNC1, TNNC2, TNNI1, TNNI2, TNNT3, TOMM34, TOMM70, TPI1, TPM1, TPM3, TPP2, TPT1, TRDN, TRIM54, TST, TTN, TTR, TUBB2B, TUBB3, TUBB4B, TUFM, TWF2, TXLNB, TXN, TXNDC17, TXNL1, UBE2G1, UBE2M, UBE2V2, UFD1, UNC45B, UQCR10, UQCRB, UQCRC1, UQCRC2, UQCRFS1, UQCRHL, UQCRQ, USP14, USP2, USP5, VCL, VDAC1, VDAC2, VDAC3, VIM, WDR1, XPNPEP1, YBX1, YBX3, YWHAB, YWHAE, YWHAG, YWHAZ

Column: 41538_2025_530_MOESM11_ESM.xlsx-exclusive_to_faster-growing-Gene_name
Genes (13): AQP3, BIN1, CAB39, ERCC6L2, GLIPR2, KIF5B, LMAN2, NDUFB8, PUDP, S100A6, SSBP1, STOM, TMCO1
